Paper: PMC11622005
Gene lists read by software from the paper's tables and supplementary files (Rummagene). Names were converted to human gene symbols, whatever the organism studied; row order is not kept.

Column: ol-29-02-14820.nxml-Table_II-Gene_symbol
Genes (17): PPP1R12A, GNB1, GCLM, RERE, EIF3I, BACH2, MFN2, ST3GAL3, EPS15, STK40, SERINC2, PLBD1, ECE1, SAMD11, RPA2, TMEM59, STIL
